Gene lists read by software from the paper's tables and supplementary files (Rummagene). Names were converted to human gene symbols, whatever the organism studied; row order is not kept.

Genes (8): NOS1 KANSL1 CD38 OXTR UBE3A DLG4 DLG2 GTF2I
Column: v1.xml-Table_1-Genes

Paper: PMC6342648
